Source: Rummagene, which extracts columns of genes from supplementary tables. Genes are given as human symbols even where the study used another organism, and not in the table's order.

Genes (316): AANAT ABCD1 ACE2 ACHE ADAM8 ADM AIM2 AKAP7 ANGPTL1 APOBEC3A APOBEC3B APOL1 APOL2 APOL4 APOL6 ARHGAP15 ARID5A ARL14 ART3 ATF3 ATP10A ATP2B3 BARX1 BATF BATF2 BATF3 BBC3 BCL2A1 BCL2L14 BIRC3 BOLL BTC C1R C1S C2CD4A CACNA1A CACNA1I CASP1 CASP10 CASP5 CCL2 CCL20 CCL22 CCL3 CCL4 CCL5 CCR1 CD274 CD34 CD38 CD68 CD69 CD83 CH25H CIITA CLEC1A CLEC7A CMPK2 CMTR1 CNP COXFA4L3 CPA6 CPED1 CPNE5 CSF1 CX3CL1 CXCL10 CXCL11 CXCL13 CXCL2 CXCL3 CXCL5 CXCL8 CXCL9 CYP21A2 CYP7A1 DDX60 DEFB4A DEFB4B DLG2 DTX3L DUOX2 DUSP5 EBI3 EHD4 EIF2AK2 ELOVL7 EPHA7 EPSTI1 EREG ETV7 FBXO6 FCGR2A FFAR2 FGD2 FGF2 FRMD3 FXYD6 FZD9 GBP1 GBP2 GBP3 GBP4 GCH1 GIMAP2 GMPR GNB4 GRIN3A GRIP2 GRM8 HBE1 HBEGF HDAC9 HDX HELZ2 HERC5 HERC6 HESX1 HLA-F HSD11B1 HSH2D HSPA6 ICAM1 ICOSLG IDO1 IFI16 IFI27 IFI44 IFI44L IFI6 IFIH1 IFIT1 IFIT2 IFIT3 IFIT5 IFITM1 IFITM3 IFNB1 IKBKE IL1A IL22RA1 IL23A IL27 IL32 IL6 IL7 IL7R IQSEC3 IRAK2 IRF1 IRF4 IRF7 ISG15 ISG20 JAK2 KCNH8 KLHDC7B LAMP3 LGALS9 LIF LIFR LMO2 LRRN2 LYPD5 MAFF MAPK8IP2 MASTL MEF2C MEP1B MICB MMP13 MT1M MT2A MUC13 MUC17 MX1 MX2 MXD1 MYD88 NCF1 NCOA7 NKAIN1 NLRC5 NMI NOS2 NPR1 NR4A1 NRG2 NT5C3A NTNG2 NUB1 NUPR1 OAS1 OAS2 OAS3 OASL OGFR OPTN OR51B5 OR52K1 OVOL1 PARP10 PARP12 PARP14 PARP9 PAX5 PCDH17 PDCD1 PDE4B PDGFRL PI4K2B PIK3AP1 PLA2G4C PLAUR PLCL1 PLEKHA4 PLSCR1 PMAIP1 PML PNPT1 PPM1K PRDM1 PRICKLE4 PROX1 PRRX2 PSMB9 PTGS2 PTPRH PTPRR PTX3 RAB43 RASGRP3 RET RGS1 RIGI RIMS2 RND1 RNF19B RNF213 RORB RSAD2 RTKN2 RTP4 S100A7A SAMD9 SAMD9L SBK1 SCO2 SECTM1 SEMA3D SERPINB9 SERPING1 SIDT1 SLC25A28 SLC26A4 SLCO4A1 SLCO5A1 SLFN5 SMTNL1 SOCS1 SOCS2 SOCS3 SOD2 SP100 SP110 STARD5 STAT1 STAT2 STX11 SUSD3 TAGAP TAP1 TAP2 TDRD7 TGM2 THEMIS2 TICAM1 TLR2 TLR3 TMEM106A TMEM140 TMEM92 TNF TNFAIP2 TNFAIP3 TNFAIP6 TNFRSF10A TNFRSF6B TNFSF10 TNFSF13B TNIP3 TOR1B TRANK1 TRIB2 TRIM10 TRIM14 TRIM21 TRIM22 TRIM25 TRIM31 TRIM38 TRIM5 TRIM69 TULP2 TYMP UBQLNL USP18 VCAM1 XAF1 XRN1 ZC3H12A ZC3HAV1 ZFPM2 ZNF618 ZNF804A ZNFX1
Column: sj-docx-7-bbi-10.1177_11779322211067365.docx-0-Target_Genes
Caption: sj-docx-7-bbi-10.1177_11779322211067365 – Supplemental material for Potential Molecular Mechanisms and Remdesivir Treatment for Acute Respiratory Syndrome Corona Virus 2 Infection/COVID 19 Through RNA Sequencing and Bioinformatics Analysis  Click here for additional data file

Genes (251): ABCC5 ABLIM1 ADAM22 ADH1A ADH6 AKAP6 ALDH3A2 ALDH3B1 AMIGO1 AMPD1 APBB1 AQP10 ARX ASCL5 ATP6V1B1 BCL2L10 BCL7A BEND6 BFSP1 BMF BTNL9 BUB1B C19orf73 C21orf58 C3orf18 CACNA2D2 CACNG1 CACNG4 CALML3 CAMKK1 CBX2 CCDC110 CCDC169 CCKBR CCNP CD180 CD24 CDON CEP68 CERK CHST10 CIDEB CISH CLDN9 CLEC11A CMTM4 CNTNAP5 CSRNP3 CYBRD1 CYFIP2 CYP26A1 CYP46A1 DEPDC7 DEPTOR DLGAP2 DLX3 DLX6 DPF1 DPY19L2 DSCAML1 DUSP9 DYNC2H1 E2F1 E2F8 EEPD1 ELF5 ENAM ERICH5 ERP27 F2R FAM110B FAM13C FAM167B FAM171A2 FAM216B FAXC FAXDC2 FGF22 FGF9 FGFBP3 FIBIN FLG FMN2 FOXD4L6 FOXO6 GDF5 GDF7 GIPC2 GJB1 GLS2 GNB3 GOLGA8H GP5 GPATCH11 GPD1L GPER1 GPR137C GPR156 GPRASP1 GPRASP2 GRM4 GSTT2 HCN4 HECW2 HEMGN HES5 HEY1 HEYL HPDL HSPA12A IHH INHA INHBB IRS4 JADE1 KCNF1 KCTD7 KHK KIF26A KIF5A KLHL23 KLHL32 LFNG LHX6 LMCD1 LONRF2 LRIG1 LRRC17 LRRC20 LRRC63 LTC4S LZTS1 MAP1B MEX3B MPP2 MTURN MTUS2 MYBL1 MYCL MYH15 MYL11 NAP1L2 NDP NLGN1 NLRP14 NR2E1 NT5DC2 NT5M OPRL1 OXGR1 PANK1 PCDH19 PCDHA2 PCDHA3 PDE1A PDE3B PDXP PEG3 PKDREJ PKIA PLA2G4F PPARGC1A PPP1R3C PPP1R3G PRMT8 PRRT3 PTCH2 PTGFR RAB26 RAB3A RASL11A RASL11B RBM20 RBP2 RCOR2 REEP1 RERG RGCC RGMA RGS4 RGS9BP RLN1 RLN2 RTN4RL1 SALL2 SAMD13 SCHIP1 SEMA6D SERF1A SIAH3 SLC16A14 SLC16A9 SLC25A19 SLC29A1 SLC29A3 SLC30A2 SLC32A1 SLC35F3 SLC46A1 SLC52A1 SLC9A2 SMIM10 SMKR1 SMTNL2 SNTN SOX30 STON1-GTF2A1L STOX2 SULT1E1 TAGLN3 TDRD6 TET1 TFAP4 TFCP2L1 TMC3 TMCC2 TMEM121 TMEM178A TMEM37 TMEM63C TNFRSF10D TOX2 TP53AIP1 TPPP3 TRERF1 TRIM3 TRIM45 TRPM3 TTC36 TUBAL3 USP2 VASH2 VAV3 VSTM5 VTCN1 WIPF3 WNT16 WNT8B WNT9A XYLB ZBED3 ZBTB16 ZFP37 ZNF157 ZNF30 ZNF488 ZNF540 ZNF589 ZNF703 ZNF704 ZNF726
Column: sj-docx-7-bbi-10.1177_11779322211067365.docx-0-Target_Genes_1

Genes (92): ARID3A ARNT BRCA1 CEBPB CREB1 CTCF E2F1 E2F4 E2F6 EGR1 ELF5 ELK1 ELK4 EN1 ESR1 ESR2 ESRRB FEV FOS FOXA1 FOXC1 FOXD1 FOXF2 FOXI1 FOXL1 FOXO3 GATA1 GATA2 GATA3 HINFP HLF HNF1B HNF4A HOXA5 INSM1 IRF2 JUN JUND KLF5 MAX MEF2A MYB NFATC2 NFIC NFIL3 NFKB1 NFYA NFYB NHLH1 NKX2-5 NKX3-1 NKX3-2 NOBOX NR2C2 NR2E3 NR2F1 NR3C1 NR4A2 NRF1 PAX2 PAX6 PBX1 PDX1 PLAG1 POU2F2 PPARG REL RELA REST RREB1 RUNX1 RUNX2 SOX10 SOX17 SOX5 SOX9 SP1 SPIB SREBF1 SREBF2 SRF SRY STAT3 TEAD1 TFAP2A TFAP2C TP53 TP63 USF1 USF2 YY1 ZNF354C
Column: sj-docx-8-bbi-10.1177_11779322211067365.docx-0-TF
Caption: sj-docx-8-bbi-10.1177_11779322211067365 – Supplemental material for Potential Molecular Mechanisms and Remdesivir Treatment for Acute Respiratory Syndrome Corona Virus 2 Infection/COVID 19 Through RNA Sequencing and Bioinformatics Analysis  Click here for additional data file

Genes (83): AANAT ACE2 ADAM8 APOBEC3B ATP10A BOLL C1R CASP5 CCL22 CD34 CD69 CD7 CIITA CNP CPED1 CPNE5 CSF3 CXCL2 CXCL5 CYP21A2 DEFB4A DLG2 ELOVL7 FCGR2A FGF2 GBP2 GIMAP2 GRM8 HDAC9 HELB HELZ2 ICOSLG IDO2 IFI16 IFI35 IFIT1 IL22RA1 IL23A IL32 IL4I1 IL7 IRF1 IRF4 ISG20 JAK2 LMO2 MAPK8IP2 MT1M MX1 NCF1 NCOA7 NLRC5 NMI NTNG2 OAS1 OAS3 OASL OR52K2 OVOL1 PARP9 PMAIP1 PRICKLE4 PTX3 RIMS2 RTKN2 S100A7A SAA4 SBK1 SELL SLC15A3 SOD2 SP100 SPRR2A TICAM1 TNF TNFRSF6B TNXB TOR1B TRIM69 TULP2 ZBP1 ZC3HAV1 ZFPM2
Column: sj-docx-8-bbi-10.1177_11779322211067365.docx-0-Target_Gene

Genes (80): ARID3A BRCA1 CEBPB CREB1 E2F4 E2F6 EGR1 ELK1 ELK4 EN1 ESR1 ESR2 FEV FOS FOXA1 FOXA2 FOXC1 FOXD1 FOXF2 FOXI1 FOXL1 GATA1 GATA2 GATA3 HINFP HNF1B HNF4A HOXA5 IRF2 JUN JUND KLF4 KLF5 MAX MEF2A MYB NFATC2 NFIC NFKB1 NFYA NFYB NKX2-5 NKX3-1 NKX3-2 NOBOX NR2E3 NR2F1 NR3C1 NR4A2 NRF1 PAX2 PDX1 POU2F2 PPARG PRDM1 PRRX2 REL RELA RUNX2 SOX10 SOX17 SOX5 SOX9 SP1 SPIB SREBF1 SREBF2 SRF SRY STAT1 STAT3 TEAD1 TFAP2A TFAP2C TP53 TP63 USF1 USF2 YY1 ZNF354C
Column: sj-docx-8-bbi-10.1177_11779322211067365.docx-0-TF_1

Genes (77): ABLIM1 ADAM22 ADH1A ADH6 AMIGO1 AMPD1 APBB1 ARX ATP6V1B1 BCL7A BUB1B CALML3 CCDC169 CERK CHST10 CYBRD1 CYFIP2 DLX3 DPY19L2 DUSP9 ELF5 ERICH5 FAXC FEV FGF9 FGFBP3 FMN2 GNB3 GP5 GSTA5 HECW2 HEY1 HEYL INHA IRS4 LHX6 LRFN2 LTC4S MADCAM1 MPP2 MTURN NAPSA NGB NGEF OXGR1 PDE1A PDE3B PEG3 PPP1R3C RASL11A RBMXL2 REEP1 RGMA RGS4 RIMBP3 RPRML SCHIP1 SLC29A1 SLC47A2 SLC9A2 SOHLH2 SOWAHD STOX2 TACR1 TAGLN3 TDRD10 TFAP4 TFCP2L1 TMEM178A TRAM1L1 TRIM45 TTC36 TXNDC8 VTCN1 WNT16 ZNF703 ZNF726
Column: sj-docx-8-bbi-10.1177_11779322211067365.docx-0-Target_Gene_1

Genes (534): AANAT ABCC5 ABCD1 ABLIM1 ACE2 ACHE ADAM22 ADAM8 ADCY4 ADH1A ADH6 ADM AIM2 AKAP6 AKAP7 ALDH3A2 AMIGO1 AMPD1 APBB1 APOBEC3A APOBEC3B APOBEC3G APOL1 APOL2 APOL4 APOL6 ARHGAP15 ARID5A ARL14 ATF3 ATP10A ATP2B3 ATP6V1B1 ATP6V1G2 B3GNT9 BARX1 BATF BATF2 BATF3 BBC3 BCL2A1 BCL2L10 BCL2L14 BCL7A BFSP1 BIRC3 BMF BST2 BTC BUB1B C1R C1S C21orf58 C3AR1 CACNA1A CACNA1D CACNA1I CACNA2D2 CACNG4 CALML3 CAMKK1 CASP1 CASP10 CASP5 CBX2 CCDC110 CCKBR CCL2 CCL20 CCL22 CCL3 CCL4 CCL5 CCR1 CD180 CD274 CD34 CD38 CD68 CD69 CD7 CD83 CDON CEACAM1 CEP68 CERK CHRNA1 CHST10 CIDEB CIITA CISH CLEC11A CLEC1A CLEC7A CMPK2 CMTM4 CNP CNTNAP5 COXFA4L3 CPED1 CPNE5 CPXM1 CSF1 CSF3 CSRNP1 CSRNP3 CTRL CX3CL1 CXCL10 CXCL11 CXCL13 CXCL2 CXCL3 CXCL5 CXCL9 CYBRD1 CYFIP2 CYP7A1 DDX60 DDX60L DEFB4A DEPDC7 DEPTOR DHX58 DLG2 DLGAP2 DLX3 DLX6 DPF1 DPY19L2 DSCAML1 DTX3L DUOX2 DUSP5 DUSP9 DYNC2H1 E2F1 E2F8 EBI3 EEPD1 EGFL6 EHD4 EIF2AK2 ELF5 ELOVL7 EPHA7 EPS8L3 EPSTI1 EREG ERP27 ETV7 F2R FAM110B FAM13C FAM171A2 FAM78A FBXO6 FCGR2A FFAR2 FGD2 FGF2 FGF9 FLG FOXD4L6 FRMPD1 FXYD6 FZD9 GBP1 GBP2 GBP7 GCH1 GDF5 GIPC2 GJB1 GLS2 GNB3 GNB4 GPD1L GPR3 GPRASP1 GPRASP2 GRIN3A HBE1 HBEGF HCK HCN4 HDAC9 HDX HECW2 HELB HELZ2 HEMGN HERC5 HERC6 HES5 HESX1 HEY1 HEYL HLA-F HMGCS2 HPDL HPX HSD11B1 HSPA12A HSPA6 HSPB9 HTR2B ICAM1 IDO1 IFI16 IFI27 IFI35 IFI44 IFI6 IFIH1 IFIT1 IFIT1B IFIT2 IFIT3 IFIT5 IFITM1 IFITM2 IFITM3 IFNB1 IHH IKBKE IL15RA IL19 IL1A IL22RA1 IL23A IL27 IL32 IL36A IL6 IL7 IL7R INHA INHBB INHBC IRAK2 IRF1 IRF4 IRF7 IRS4 ISG15 ISG20 JAK2 KCNA1 KCNF1 KCNH7 KCNQ4 KCTD7 KHK KIF26A KIF5A KLF15 KLHL23 KLHL32 KRT24 LAP3 LFNG LGALS2 LGALS9 LHX6 LIF LIFR LMCD1 LMO1 LMO2 LONRF2 LRIG1 LRRC20 LRRC3 LRRN2 LTC4S LZTS1 MAB21L2 MAFF MAP1B MAPK8IP2 MASTL MEDAG MEF2C MEP1B MEX3B MICB MLKL MMP13 MPP2 MT1M MT2A MTARC1 MTNR1A MTUS2 MUC13 MX1 MX2 MXD1 MYBL1 MYD88 MYH15 MYH7 MYL11 NAP1L2 NAPSA NCF1 NCOA7 NDP NEXN NGB NGEF NLGN1 NLRC5 NMI NOS2 NOX1 NPR1 NR2E1 NR4A1 NRG2 NT5DC2 NTNG2 NUB1 NUPR1 NYAP1 OAS1 OAS2 OAS3 OASL OGFR OPRL1 OPTN OVOL1 P2RX6 PANK1 PARP10 PARP12 PARP14 PARP9 PAX5 PCDH17 PCDH19 PCDHA2 PCDHA3 PDCD1 PDCD1LG2 PDE1A PDE3B PDE4B PDXP PEG3 PI4K2B PIK3AP1 PKDREJ PKIA PLA2G4C PLA2G4F PLAUR PLCL1 PLEKHA4 PLSCR1 PMAIP1 PML PNPT1 PPARGC1A PPM1J PPM1K PPP1R3C PPP1R3G PRDM1 PRICKLE4 PRMT8 PROX1 PSMB9 PTCH2 PTGFR PTGIR PTGS2 PTPRH PTPRR PTX3 RAB26 RAB3A RAB43 RASGRP3 RASL11A RASL11B RBM11 RBMXL2 RBP2 RCOR2 REEP1 RET RGCC RGMA RGS1 RGS4 RIGI RIMS2 RLN1 RND1 RNF19B RNF213 RSAD2 RTKN2 RTP4 SAA2 SAA4 SALL2 SAMD9 SBK1 SCHIP1 SCO2 SECTM1 SELL SERF1A SERPINB9 SERPING1 SH3RF3 SLAMF7 SLC15A3 SLC16A9 SLC25A19 SLC25A28 SLC29A1 SLC35F3 SLC46A1 SLC9A2 SLCO4A1 SLCO5A1 SLFN5 SMTNL2 SOCS1 SOCS2 SOCS3 SOD2 SOHLH2 SOX30 SP100 SP110 SP140 SP5 SPMAP2 SPRR2A STAT1 STAT2 STOX2 STX11 SULT1E1 SULT2B1 SUSD3 TACR1 TAGLN3 TAP1 TAP2 TDRD6 TDRD7 TFAP4 TFCP2L1 TGM2 TICAM1 TLR2 TLR3 TMCC2 TMEM106A TMEM140 TMEM150C TMEM171 TMEM37 TMEM71 TMT1B TNF TNFAIP2 TNFAIP3 TNFAIP6 TNFRSF10A TNFRSF10D TNFRSF6B TNFSF10 TNFSF13B TNIP3 TNXB TOR1B TOX2 TP53AIP1 TPPP3 TRANK1 TRERF1 TREX1 TRIB2 TRIM10 TRIM14 TRIM15 TRIM21 TRIM22 TRIM25 TRIM3 TRIM31 TRIM38 TRIM45 TRIM5 TRIM69 TTC36 TUBAL3 TULP2 TYMP UBASH3A UBE2L6 USP18 USP2 VASH2 VAV3 VCAM1 WDR88 WNT16 XAF1 XRN1 XYLB ZBED3 ZBP1 ZBTB16 ZC3H12A ZC3HAV1 ZFP37 ZFPM2 ZNF488 ZNF540 ZNF589 ZNF618 ZNF703 ZNF804A ZNFX1 ZSWIM2
Column: sj-docx-6-bbi-10.1177_11779322211067365.docx-0-Node
Caption: sj-docx-6-bbi-10.1177_11779322211067365 – Supplemental material for Potential Molecular Mechanisms and Remdesivir Treatment for Acute Respiratory Syndrome Corona Virus 2 Infection/COVID 19 Through RNA Sequencing and Bioinformatics Analysis  Click here for additional data file

Paper: PMC8725226
